Source: Rummagene, which extracts columns of genes from supplementary tables. Genes are given as human symbols even where the study used another organism, and not in the table's order.

Genes (9): APP, BCAT1, CMPK2, GNB1, IL1B, LAMC1, LITAF, SPARC, STAT1
Column: main.nxml-Table_2-Gene

Genes (6): CTNNB1, EPCAM, IPO9, MSN, RHOJ, TGFB1
Column: mmc1.docx-0-Primer

Paper: PMC12856175
